Paper: PMC8494777
Gene lists read by software from the paper's tables and supplementary files (Rummagene). Names were converted to human gene symbols, whatever the organism studied; row order is not kept.

Column: Data_Sheet_1.docx-0-Biomediator
Caption: multiple biomediators (54 out of 80, 67%) (Figure 2 and Supplementary Figure 1 and **Supplementary Table 1**)  Click here for additional data file
Genes (44): ADAMTS13, CCL2, CCL5, CD163, CD44, CX3CL1, CXCL10, HGF, ICAM1, IFNL1, IFNL2, IL10, IL11, IL13, IL15, IL17A, IL18, IL1RN, IL2, IL22, IL26, IL27, IL34, IL4, IL5, IL6, IL6R, IL7, IL9, LIF, MMP2, MMP3, OSM, SELE, SELL, TNFRSF1A, TNFRSF1B, TNFRSF8, TNFSF10, TNFSF12, TNFSF13B, TNFSF14, TSLP, VEGFA

Column: Data_Sheet_1.docx-1-Biomediator
Caption: multiple biomediators (54 out of 80, 67%) (Figure 2 and Supplementary Figure 1 and **Supplementary Table 1**)  Click here for additional data file
Genes (15): CCL2, CCL5, CXCL10, IL10, IL13, IL15, IL17A, IL1RN, IL2, IL4, IL5, IL6, IL7, IL9, VEGFA
